Gene lists read by software from the paper's tables and supplementary files (Rummagene). Names were converted to human gene symbols, whatever the organism studied; row order is not kept.

Genes (7): PKNOX1 SUN2 LMNA LMNB1 SYNE2 SUN1 LBR
Column: 42003_2022_Article_3406.nxml--Gene_of_interest
Caption: PREP1SUN1SUN2LMNB1LMNALBRLAP2SYNE2

Paper: PMC9098460
